Paper: PMC6291175
Gene lists read by software from the paper's tables and supplementary files (Rummagene). Names were converted to human gene symbols, whatever the organism studied; row order is not kept.

Column: oncotarget-09-36654.nxml--Gene
Caption: mutations in genes of the HR pathway were detected and are detailed in Table **4**  Overview of HR pathway mutations detectedATMATRATRXBARD1BLMBRCA1BRCA2BRIP1CHEK1CHEK2FANCAFANCCFANCD2FANCEFANCFFANCGFANCIFANCLFANCMMRE11ANBNPALB2RAD50RAD51RAD51CRAD51DRAD52RAD54L
Genes (28): ATM, ATR, ATRX, BARD1, BLM, BRCA1, BRCA2, BRIP1, CHEK1, CHEK2, FANCA, FANCC, FANCD2, FANCE, FANCF, FANCG, FANCI, FANCL, FANCM, MRE11, NBN, PALB2, RAD50, RAD51, RAD51C, RAD51D, RAD52, RAD54L
